Gene lists read by software from the paper's tables and supplementary files (Rummagene). Names were converted to human gene symbols, whatever the organism studied; row order is not kept.

Genes (8): ATP5PF, F10, F2, F3, F5, F7, F8, F9
Column: ABB2022-4792988.nxml--Benchmark_function
Caption: functions (F1-F12) to test the optimized performance of the ABC algorithm and IABC algorithm. **Table 1**  Benchmark functionF1F2F3F4F5F6F7F8F9F10

Paper: PMC8789439
